Paper: PMC4139805
Source: Rummagene, which extracts columns of genes from supplementary tables. Genes are given as human symbols even where the study used another organism, and not in the table's order.

Column: ijms-15-11637-s001.pdf-0-Unnamed_1
Caption: AdML-Mut-PP73'UTR and AdML-Mut-PP7IVS transcripts by liquid chromatography-coupled mass spectrometry (Table 1, Table 2 and **Table S1**)  Click here for additional data file
Genes (10): DDX46 PHF5A SF3A1 SF3A2 SNRPB SNRPD1 SNRPD2 SNRPD3 SNRPE SNRPN

Column: ijms-15-11637-s001.pdf-1-Unnamed_1
Caption: AdML-Mut-PP73'UTR and AdML-Mut-PP7IVS transcripts by liquid chromatography-coupled mass spectrometry (Table 1, Table 2 and **Table S1**)  Click here for additional data file
Genes (12): PRPF31 PRPF6 PRPF8 SF3A2 SF3A3 SF3B1 SF3B2 SF3B3 SNRNP200 SNRPA1 SNRPB2 U2AF2

Column: ijms-15-11637-s001.pdf-2-Unnamed_1
Caption: AdML-Mut-PP73'UTR and AdML-Mut-PP7IVS transcripts by liquid chromatography-coupled mass spectrometry (Table 1, Table 2 and **Table S1**)  Click here for additional data file
Genes (6): EFTUD2 HSPA8 PLRG1 PRPF19 SNRNP200 XAB2

Column: ijms-15-11637-s001.pdf-3-Unnamed_1
Caption: AdML-Mut-PP73'UTR and AdML-Mut-PP7IVS transcripts by liquid chromatography-coupled mass spectrometry (Table 1, Table 2 and **Table S1**)  Click here for additional data file
Genes (12): HNRNPA0 HNRNPA1 HNRNPA2B1 HNRNPA3 HNRNPC HNRNPD HNRNPF HNRNPH1 HNRNPH2 HNRNPH3 HNRNPK HNRNPL

Column: ijms-15-11637-s001.pdf-4-Unnamed_1
Caption: AdML-Mut-PP73'UTR and AdML-Mut-PP7IVS transcripts by liquid chromatography-coupled mass spectrometry (Table 1, Table 2 and **Table S1**)  Click here for additional data file
Genes (15): HNRNPA1 HNRNPA3 HNRNPDL HNRNPL HNRNPM HNRNPR HNRNPU HNRNPUL1 HNRNPUL2 PCBP1 PCBP2 PTBP1 RALY RBMX SYNCRIP

Column: ijms-15-11637-s001.pdf-5-Unnamed_1
Caption: AdML-Mut-PP73'UTR and AdML-Mut-PP7IVS transcripts by liquid chromatography-coupled mass spectrometry (Table 1, Table 2 and **Table S1**)  Click here for additional data file
Genes (8): DDX39A DDX39B DDX5 FUS SRRM2 SRSF1 SRSF11 SRSF3

Column: ijms-15-11637-s001.pdf-6-Unnamed_1
Caption: AdML-Mut-PP73'UTR and AdML-Mut-PP7IVS transcripts by liquid chromatography-coupled mass spectrometry (Table 1, Table 2 and **Table S1**)  Click here for additional data file
Genes (10): CCAR2 KHSRP PABPC1 PUF60 SFPQ SMU1 TARDBP TIA1 YBX1 ZNF326

Column: ijms-15-11637-s001.pdf-7-Unnamed_1
Caption: AdML-Mut-PP73'UTR and AdML-Mut-PP7IVS transcripts by liquid chromatography-coupled mass spectrometry (Table 1, Table 2 and **Table S1**)  Click here for additional data file
Genes (15): ADAR ALYREF CPSF1 CPSF2 CPSF3 CPSF6 CSTF2 IGF2BP1 MAGOHB NCBP1 NUDT21 PABPN1 RAN UPF1 XPO1

Column: ijms-15-11637-s001.pdf-8-Unnamed_1
Caption: AdML-Mut-PP73'UTR and AdML-Mut-PP7IVS transcripts by liquid chromatography-coupled mass spectrometry (Table 1, Table 2 and **Table S1**)  Click here for additional data file
Genes (14): DDX1 DDX21 DDX3X EIF4A3 EXOSC2 MTREX NPM1 NUCLEOLIN PABPC4 RANBP2 RANGAP1 SERBP1 STRBP TIAL1

Column: ijms-15-11637-s001.pdf-9-Unnamed_1
Caption: AdML-Mut-PP73'UTR and AdML-Mut-PP7IVS transcripts by liquid chromatography-coupled mass spectrometry (Table 1, Table 2 and **Table S1**)  Click here for additional data file
Genes (8): ATAD3A ELAVL1 ILF2 ILF3 LRPPRC MATR3 PABPC4 SART3

Column: ijms-15-11637.pdf-0-Symbol
Genes (24): AQR CDC5L DDX23 DDX46 EFTUD2 HSPA8 PHF5A PLRG1 PRPF19 PRPF3 PRPF31 PRPF4 PRPF6 PRPF8 SF3A1 SF3A2 SF3A3 SF3B1 SF3B2 SF3B3 SNRNP200 SNRNP70 U2AF2 XAB2

Column: ijms-15-11637.pdf-1-Symbol
Genes (38): DDX39A DDX39B DDX5 DHX15 FUS HNRNPA0 HNRNPA1 HNRNPA2B1 HNRNPA3 HNRNPC HNRNPD HNRNPDL HNRNPF HNRNPH1 HNRNPH2 HNRNPH3 HNRNPK HNRNPL HNRNPM HNRNPR HNRNPU HNRNPUL1 HNRNPUL2 KHSRP NONO PABPC1 PCBP1 PCBP2 PTBP1 PUF60 RALY RBM4 RBMX SFPQ SYNCRIP TARDBP TIA1 YBX1

Column: ijms-15-11637.pdf-2-Symbol
Genes (34): ALYREF CPSF1 CPSF2 CPSF3 CPSF6 CPSF7 CSTF2 DDX1 DDX21 DDX3X DIS3 EIF4A3 ELAVL1 EXOSC1 IGF2BP1 ILF2 ILF3 LRPPRC MAGOHB NCBP1 NUCLEOLIN PABPN1 RAN RANBP2 RANGAP1 SRRM2 SRSF1 SRSF11 SRSF2 SRSF6 SRSF7 SYMPK UPF1 XPO1
